Paper: PMC11208934
Gene lists read by software from the paper's tables and supplementary files (Rummagene). Names were converted to human gene symbols, whatever the organism studied; row order is not kept.

Column: skae130_suppl_supplementary_tables_s1-s6.xlsx-Supl_2-Table_S2_List_of_differentially_expressed_genes_DEG_obtained_in_contrast_CON_vs_SM20
Genes (293): ABCA1, ABCA5, ABHD13, ADAMTS10, AFF1, AGO4, ALDH4A1, ALKBH7, ALS2CL, AMER1, ANGEL1, AP3M1, AP4E1, AP5S1, ARAP3, ARFIP1, ARHGAP5, ARMCX3, ASH1L, ASXL2, ATE1, ATP2B1, ATP5F1D, ATP5ME, ATP7A, ATP8A1, ATP8B1, BTBD7, C5orf24, CA4, CACHD1, CACNA2D1, CARD10, CASD1, CASTOR1, CCN2, CCNG2, CCNT1, CEP85L, CFAP52, CHCHD10, CHD1, CHM, CHRNE, CHST15, CLIP1, CNOT6L, COA1, COQ7, COX6A2, COX7A1, CPNE2, CREB3L2, CUL5, CYBA, CYC1, DCTPP1, DDX6, DKK2, DLL1, DMXL1, ECSIT, EDEM3, EEA1, EFCAB14, EFNB1, EGFL7, EML3, EPG5, ESRRG, FAAP20, FADS3, FASTK, FBXW5, FGR, FOS, FOXN2, FRAS1, FSCN1, FSD1L, GAMT, GATD3, GJA4, GNS, GPAM, GPT, GSTK1, GTF2A1, GUK1, HEATR5B, HINT2, HK2, HMGCL, HOOK3, HSF4, HSPA12B, HYAL2, IDH2, IFT27, IL27RA, IL33, ISOC2, KANK3, KBTBD2, KCNA5, KCNC1, KDM5A, KDM7A, KIF26A, KLHDC10, KLHL24, KLHL28, KLHL9, KPNA3, KY, LCOR, LHX4, LIFR, LIMS2, LIN54, LMBRD2, LNPEP, LPP, LRRK2, LTN1, MAP3K20, MAPK8, MBTD1, MCRIP1, MCRIP2, METTL21C, MGA, MIER3, MPND, MRPL40, MRPS9, MSTO1, MTREX, MVK, NAB2, NAV2, NBEAL1, NDUFA13, NDUFA7, NDUFB7, NDUFS7, NDUFS8, NDUFV1, NEB, NF1, NFAT5, NHLRC2, NINJ2, NMNAT3, NOS1, NOTCH2, NOTCH4, NR3C1, NRBP2, NRG4, NRIP1, NTN4, NUAK1, NUDT8, NUPR1, OCRL, OSBPL7, OTUD4, OXLD1, OXSR1, PACSIN2, PALD1, PALS1, PARP3, PDF, PECR, PER1, PHC3, PIKFYVE, PJA2, PKN3, PKNOX2, PLCD1, PLCE1, POLK, POSTN, PPFIBP2, PPP1R9A, PRKAA2, PRKAR1B, PSME4, PTPN3, PXMP2, RAD54L2, RANGRF, RAPGEF3, RASSF3, RBMS2, RBPMS, RFTN2, RGCC, RICTOR, RIPK1, RMND5A, RNF168, RNF207, S100A1, SBNO1, SCUBE2, SEC24A, SECISBP2L, SELENOM, SEMA3C, SERPINH1, SESN3, SH2D3C, SH3KBP1, SIRT3, SIX4, SLC12A7, SLC16A10, SLC38A2, SLC9A6, SLF2, SLIT2, SMAD5, SMC6, SMCR8, SNX27, SOX13, SOX18, SPPL2A, STAB1, STAG2, STAM2, TAOK1, TARBP2, TCF7L2, TET2, TGFB1, TGFB1I1, TGFBR1, TINAGL1, TLK1, TMEM175, TMEM204, TMEM245, TMEM33, TNKS, TNPO1, TNRC6A, TRIM33, TRIP11, TSPAN9, TSSC4, TULP4, TXNRD2, UBN2, UBR2, UBR3, UGGT1, UHMK1, UQCR10, UQCRQ, USF3, USP13, USP31, USP37, USP9X, UTP15, VCPIP1, VIM, VMA21, VPS13A, VPS13C, WDR7, XIAP, XRN1, ZBTB1, ZBTB20, ZBTB44, ZC3H12C, ZFHX3, ZFX, ZKSCAN8, ZNF148, ZNF184, ZNF428, ZNF507, ZNF608, ZNHIT3, ZSWIM7, ZYG11B

Column: skae130_suppl_supplementary_tables_s1-s6.xlsx-Supl_2-Unnamed_1
Genes (293): ABCA1, ABCA5, ABHD13, ADAMTS10, AFF1, ALDH4A1, ALKBH7, ALS2CL, AMER1, ANGEL1, AP3M1, AP4E1, AP5S1, ARAP3, ARFIP1, ARHGAP5, ARMCX3, ASH1L, ASXL2, ATE1, ATP2B1, ATP5F1D, ATP5ME, ATP7A, ATP8A1, ATP8B1, BTBD7, C5orf24, CA4, CACHD1, CACNA2D1, CARD10, CASD1, CASTOR1, CCN2, CCNG2, CCNT1, CEP85L, CFAP52, CHCHD10, CHD1, CHM, CHRNE, CHST15, CLIP1, CNOT6L, COA1, COQ7, COX6A2, COX7A1, CPNE2, CREB3L2, CUL5, CYBA, CYC1, DCTPP1, DDX6, DKK2, DLL1, DMXL1, ECSIT, EDEM3, EEA1, EFCAB14, EFNB1, EGFL7, EML3, EPG5, ESRRG, FAAP20, FADS3, FASTK, FBXW5, FGR, FOS, FOXN2, FRAS1, FSCN1, FSD1L, GAMT, GATD3, GJA4, GNS, GPAM, GPT, GSTK1, GTF2A1, GUK1, HEATR5B, HINT2, HK2, HMGCL, HOOK3, HSF4, HSPA12B, HYAL2, IDH2, IFT27, IL27RA, IL33, ISOC2, KANK3, KBTBD2, KCNA5, KCNC1, KDM5A, KDM7A, KIF26A, KLHDC10, KLHL24, KLHL28, KLHL9, KPNA3, KY, LCOR, LHX4, LIFR, LIMS2, LIN54, LMBRD2, LNPEP, LPP, LRRK2, LTN1, MAP3K20, MAPK8, MBTD1, MCRIP1, MCRIP2, METTL21C, MGA, MIER3, MPND, MRPL40, MRPS9, MSTO1, MT-CO3, MTREX, MVK, NAB2, NAV2, NBEAL1, NDUFA13, NDUFA7, NDUFB7, NDUFS7, NDUFS8, NDUFV1, NEB, NF1, NFAT5, NHLRC2, NINJ2, NMNAT3, NOS1, NOTCH2, NOTCH4, NR3C1, NRBP2, NRG4, NRIP1, NTN4, NUAK1, NUDT8, NUPR1, OCRL, OSBPL7, OTUD4, OXLD1, OXSR1, PACSIN2, PALD1, PALS1, PARP3, PDF, PECR, PER1, PHC3, PIKFYVE, PJA2, PKN3, PKNOX2, PLCD1, PLCE1, POLK, POSTN, PPFIBP2, PPP1R9A, PRKAA2, PRKAR1B, PSME4, PTPN3, PXMP2, RAD54L2, RANGRF, RAPGEF3, RASSF3, RBMS2, RBPMS, RFTN2, RGCC, RICTOR, RIPK1, RMND5A, RNF168, RNF207, S100A1, SBNO1, SCUBE2, SEC24A, SECISBP2L, SELENOM, SEMA3C, SERPINH1, SESN3, SH2D3C, SH3KBP1, SIRT3, SIX4, SLC12A7, SLC16A10, SLC38A2, SLC9A6, SLF2, SLIT2, SMAD5, SMC6, SMCR8, SNX27, SOX13, SOX18, SPPL2A, STAB1, STAG2, STAM2, TAOK1, TARBP2, TCF7L2, TET2, TGFB1, TGFB1I1, TGFBR1, TINAGL1, TLK1, TMEM175, TMEM204, TMEM245, TMEM33, TNKS, TNPO1, TNRC6A, TRIM33, TRIP11, TSPAN9, TSSC4, TULP4, TXNRD2, UBN2, UBR2, UBR3, UGGT1, UHMK1, UQCR10, UQCRQ, USF3, USP13, USP31, USP37, USP9X, UTP15, VCPIP1, VIM, VMA21, VPS13A, VPS13C, WDR7, XIAP, XRN1, ZBTB1, ZBTB20, ZBTB44, ZC3H12C, ZFHX3, ZFX, ZKSCAN8, ZNF148, ZNF184, ZNF428, ZNF507, ZNF608, ZNHIT3, ZSWIM7, ZYG11B

Column: skae130_suppl_supplementary_tables_s1-s6.xlsx-Supl_4-Table_S4_List_of_genes_identified_as_hubgenes_in_CeTF_analysis_obtained_in_contrast_between_CON_vs_SM20; skae130_suppl_supplementary_tables_s1-s6.xlsx-Supl_4-Unnamed_13; skae130_suppl_supplementary_tables_s1-s6.xlsx-Supl_4-Unnamed_41
Genes (172): AARS1, ACTN2, ADAM15, ADSL, AIFM1, ANO10, ANO6, AP2S1, APP, ASCC2, ATF3, ATP5PD, ATP5PF, ATP5PO, ATP9A, BAG4, BAG6, CA2, CA3, CAMTA2, CAPN1, CD34, CDC37, CIC, CKMT2, CLEC3B, CLPX, COPS8, COQ9, COX5A, COX6B1, CRAT, CRY2, CRYAB, CSNK1D, CTBP1, CTSB, CUTA, CYLD, DDIT4L, DDX5, DHRS7C, DNAJA4, DNAJB4, DNAJB5, DNAJC7, EIF4EBP2, EIF5, ENG, EPHX1, ERP29, FAM13A, FASTKD2, FBXL3, FH, FLNC, GARS1, GNPAT, GNPTAB, GPI, GPT, GRK4, GYS1, HNRNPUL1, HSPA4, HSPB1, IARS2, IGFBP4, INTS8, KIAA0232, KLHL40, L2HGDH, LONP2, LONRF3, LPL, MACO1, MAF, MAN2A2, MAP3K4, MAST4, MDH2, MICU2, MSRB3, MYORG, NDUFA12, NDUFA5, NDUFA7, NDUFB3, NDUFS1, NDUFS5, NDUFS6, NDUFV3, NELFCD, NFATC1, NFE2L2, NGLY1, NOL7, NOTCH3, NRAP, NRBP1, NUDT3, OAZ1, OGDH, PAM, PCBD2, PCF11, PDHB, PFDN1, PGAM2, PGP, PHTF2, PJA2, PLPP7, PNRC1, POLR2M, PPM1B, PPP1R3A, PSENEN, PSMA3, PSMC2, PSMF1, PTDSS2, PUF60, QARS1, RAB1B, RAB3GAP2, RAB7A, RCBTB1, RHEB, ROCK2, RPL26, RPL27, RPS25, RRM1, RXRA, RYR1, SCAF1, SEMA4D, SFPQ, SLC25A4, SLC2A4, SMAD1, SNX1, SPAG9, SRSF8, STAT1, SUCLG1, SYMPK, THOC6, TLN1, TMEM11, TMEM167A, TMEM63B, TMEM94, TNRC18, TRIM55, TUFM, U2AF2, UBAP2, UBL7, UBR4, UQCRB, UQCRH, USP28, USP34, VPS28, VPS35, WRNIP1, XPO7, YWHAE, ZDHHC4, ZDHHC7
